Paper: PMC8993614
Source: Rummagene, which extracts columns of genes from supplementary tables. Genes are given as human symbols even where the study used another organism, and not in the table's order.

Column: JCLA-36-e24292-s002.xlsx-Sheet1-Genes
Caption: 24 a total of 33 genes that were related to pyroptosis were identified (Table **S1**)  Table S1  Click here for additional data file
Genes (33): AIM2, CASP1, CASP3, CASP4, CASP5, CASP6, CASP8, CASP9, ELANE, GPX4, GSDMA, GSDMB, GSDMC, GSDMD, GSDME, IL18, IL1B, IL6, NLRC4, NLRP1, NLRP2, NLRP3, NLRP6, NLRP7, NOD1, NOD2, PJVK, PLCG1, PRKACA, PYCARD, SCAF11, TIRAP, TNF

Column: JCLA-36-e24292-s001.xlsx-Sheet1-id
Caption: were identified, including 385 upregulated and 399 downregulated genes in pyroptosis cluster A (Table **S2**)  Table S2  Click here for additional data file
Genes (782): ABCA12, ABCA13, ABCA3, ABCC5, ABTB3, ACSS1, ACTN1, ADAM23, ADAMTSL4, ADAP2, ADD3, ADH1C, ADH7, ADM2, ADRA2A, ADRB2, AFAP1L2, AGR2, AHNAK2, AIM2, AJAP1, AKR1C1, ALCAM, ALDH1A1, ALDH3A1, ALDH3B2, ALDH5A1, ALDH6A1, ALOX12B, ALOXE3, AMOT, ANGPTL4, ANKRD6, ANXA1, ANXA3, APLN, APOC1, APOD, APOL6, AQP3, AQP9, ARHGAP24, ARHGAP4, ARHGEF19, ARL14, ARMCX2, ARMCX3, ARMCX6, ARNT2, ARRDC4, ARSI, ASPRV1, ASRGL1, ATP6V0E2, B4GALT4, BAIAP2L2, BAK1, BARX1, BATF2, BBOX1, BCL2, BEND5, BEX2, BEX4, BEX5, BMP2, BMP7, BNC1, BOLA1, BST2, BTNL9, C12orf57, C19orf33, C1QTNF3, C1orf115, C1orf116, C1orf74, C6orf141, CA11, CA12, CA2, CAB39, CACNA2D1, CADM1, CAND2, CAPS, CARD10, CARD18, CARD6, CARHSP1, CASP1, CASP14, CASP4, CAV1, CAV2, CBX6, CBX7, CCDC106, CCL19, CCL8, CCNA1, CD274, CD79A, CDA, CDH3, CDK6, CDKN2A, CDSN, CEACAM19, CEL, CENPM, CENPV, CEP70, CHCHD10, CHDH, CHPT1, CHST10, CHST2, CHST7, CITED4, CLCA2, CLDN10, CLDN17, CLDN3, CLDN7, CLDN8, CLGN, CLIC3, CLIC6, CMPK2, CNFN, CNGB1, CNNM3, COCH, COL17A1, COL4A6, COL9A2, COMP, CP, CPA4, CPE, CRABP2, CRCT1, CREB3L4, CSF2, CSF3, CSPG4, CST1, CST6, CTSC, CTSF, CX3CL1, CXCL1, CXCL10, CXCL11, CXCL14, CXCL17, CXCL2, CXCL3, CXCL5, CXCL6, CXCL9, CXCR1, CYB5R1, CYP1B1, CYP26A1, CYP26B1, CYP27A1, CYP27B1, CYP27C1, CYP2S1, CYP4F12, CYP4F22, CYP4F3, CYP4X1, DACT2, DAPL1, DBP, DCAKD, DCBLD1, DDX60, DDX60L, DERL3, DHRS3, DLX3, DLX6, DMKN, DMRT2, DMRT3, DMRTA2, DNAH17, DNM1, DPT, DPYSL3, DSC1, DSC2, DSE, DSG1, DSG3, DSP, DTX3, DUSP6, DYNC1I1, DYRK1B, EBF4, ECHDC2, EIF4A2, ELAPOR1, ELAVL2, ELL2, ELN, ELOVL7, EMID1, ENO2, ENPP5, EPCAM, EPHB6, EPHX1, EPS8, EPSTI1, EREG, ETNK2, EYA2, F2RL1, F3, FA2H, FABP5, FADS2, FAM117B, FAM171A1, FAM3B, FBLIM1, FBLN1, FBXO2, FCGR2A, FCGR3B, FERMT1, FEZ1, FFAR2, FGFBP1, FGFBP2, FJX1, FLG, FLRT3, FOLR3, FOSL1, FOXA1, FOXE1, FOXRED2, FPR2, FRAT2, FSCN1, FST, FSTL3, FXYD5, FXYD6, FZD7, G0S2, GABARAPL1, GABRP, GALNT12, GALNT5, GALNT6, GAMT, GARIN5A, GATM, GBP1, GBP3, GBP5, GCHFR, GCNT2, GDPD2, GGT7, GJA1, GJB2, GJB3, GJB6, GLB1L2, GLDC, GOLGA7B, GPC3, GPC4, GPD1L, GPR15LG, GPR160, GPR68, GPX2, GPX4, GRP, GSDMC, GSPT2, GSR, GSTA1, GSTM1, GSTM2, GSTM3, GSTM4, HAS2, HAS3, HBEGF, HERC6, HES2, HES6, HEY1, HLA-F, HLF, HLTF, HMGA2, HPDL, HTR7, ICA1, ID4, IDO1, IER3, IFFO2, IFI27, IFI44, IFI44L, IFI6, IFIH1, IFIT1, IFIT2, IFIT3, IFITM1, IFITM3, IGFBP5, IGFBP6, IGFL1, IGFL2, IGSF9, IL12RB2, IL17RB, IL1A, IL1B, IL1RN, IL20, IL20RB, IL22RA1, IL24, IL33R, IL34, IL38, IL4R, IL6, ILDR1, INHBA, INPP4B, IQCB1, IRF7, IRS1, ISG15, ISYNA1, ITGA3, ITGA6, ITPKA, IVD, IVL, JPH1, KCNJ15, KCNS3, KCTD11, KHDC1L, KLC3, KLHDC9, KLHL23, KLHL24, KLK10, KLK12, KLK13, KLK14, KLK5, KLK6, KLK7, KLK8, KLRG2, KPLCE, KRT1, KRT10, KRT13, KRT14, KRT15, KRT16, KRT19, KRT23, KRT5, KRT6A, KRT6B, KRT7, KRT75, KRT8, KRT80, KRTCAP3, KRTDAP, KYNU, LAMA3, LAMC2, LCE2B, LCE3D, LDOC1, LEF1, LGI3, LHX2, LIMA1, LIPG, LMO4, LONRF1, LOXL1, LOXL4, LPAR3, LRIG1, LRP3, LRRN1, LTBP1, LTBP3, LTF, LXN, LY6D, LY6G6C, LYNX1, LYPD3, LYPD5, MANSC1, MAP7D2, MCCC1, MCF2L, MCM2, MDK, MEFV, MEGF6, MEI1, MEIS1, MFAP4, MGAT3, MGP, MLF1, MMP1, MMP10, MMP11, MMP12, MMP13, MMP28, MMP3, MRAP2, MRGPRX3, MSI1, MSMB, MT1E, MT2A, MUC20, MUC4, MUCL1, MX1, MX2, MXD1, MYB, MYH11, MYH14, MYLIP, MYO1B, MYO3A, MYO5A, MYO5C, NEFH, NEFL, NELL2, NINL, NIPAL4, NKX2-3, NLRP3, NMNAT3, NOD2, NPPC, NPR3, NPTXR, NR2F1, NR3C2, NRG1, NRIP1, NT5E, NT5M, NTRK2, NTS, NUDT11, NUP210, NUPR1, NYNRIN, OAS1, OAS2, OAS3, OASL, OLFM1, OSM, OTUB2, OTX1, OVOL1, P2RY2, P4HTM, PAEP, PANX1, PAQR5, PARM1, PAX9, PBX1, PCDH19, PCDH7, PCOLCE2, PDGFRL, PDLIM3, PDPN, PDZK1IP1, PEG10, PELI2, PGCKA1, PGLYRP3, PGLYRP4, PHGDH, PHLDA1, PHYHD1, PI15, PI3, PIR, PKDCC, PKIA, PKN1, PKP3, PLA2G2F, PLA2G4D, PLAC8, PLAU, PLCB4, PLEK2, PLEKHG4, PLEKHG6, PLK2, PLS1, PNCK, PNLDC1, PNLIPRP3, PODN, PODXL2, POMC, POU3F1, PPARD, PPARG, PPBP, PPIF, PPM1H, PPP1R14C, PPP2R2C, PRAME, PRELP, PRKD1, PRKX, PRNP, PROCR, PROK2, PRR15, PRR15L, PRRG1, PRSS21, PRSS22, PSD3, PSMB9, PTGDS, PTGS1, PTGS2, PTHLH, PTK6, PTN, PTPRS, PYGL, RAB15, RAB38, RAB6B, RAET1E, RAI2, RARB, RASSF9, RBP7, RDH12, REPIN1, RGMA, RGS20, RHBDL3, RHOD, RHPN1, RIBC2, RIGI, RNASE7, RNF150, RNF212, RPL39L, RPP25, RPRM, RPS4Y1, RRAGD, RSAD2, RYR1, S100A12, S100A2, S100A7, S100A7A, S100A8, S100A9, S100P, SACK1A, SACK1B, SACK1E, SALL2, SAMD9, SAMD9L, SBK1, SBSN, SCARA3, SCEL, SCGB3A1, SCNN1D, SCPEP1, SCUBE2, SCUBE3, SDR9C7, SECTM1, SELENBP1, SEMA3C, SERINC2, SERPINB1, SERPINB2, SERPINB3, SERPINB4, SERPINB5, SERPINB7, SERPINE1, SERPINF1, SFN, SFRP4, SH2D5, SH3BGRL2, SIM2, SIX1, SIX2, SIX4, SLC16A14, SLC22A17, SLC22A3, SLC25A23, SLC25A29, SLC25A4, SLC28A3, SLC29A2, SLC2A9, SLC31A2, SLC38A5, SLC39A2, SLC44A4, SLC4A11, SLC5A1, SLC6A11, SLC6A14, SLC6A15, SLC7A2, SLC7A5, SLC9A2, SLCO4A1, SLPI, SLURP1, SMC1B, SMO, SMOC2, SMTN, SNRPN, SNX31, SORCS2, SOSTDC1, SOX13, SOX15, SOX2, SOX21, SOX4, SP110, SPINK6, SPINK7, SPRR1A, SPRR1B, SPRR2B, SPRR2G, SPRR4, SPTLC3, STAG3, STAT1, STATH, STEAP4, STOX1, STX11, STXBP6, SULT2B1, SUSD4, SV2A, SYCP2, SYNGR1, SYNGR3, SYNPO2, TAP1, TCEA3, TDO2, TFDP2, TFF3, TFPI2, TGFA, TGFBI, TGM1, TGM5, THBD, THBS1, THBS4, TJP3, TLE2, TMC4, TMCC3, TMEM116, TMEM119, TMEM150C, TMEM154, TMEM40, TMEM79, TMEM86A, TMPRSS2, TMT1A, TNC, TNF, TNFAIP3, TNFRSF12A, TNS4, TRAPPC6A, TREM1, TRIM2, TRIM21, TRIM22, TRIM5, TRPV4, TSPAN10, TSPAN18, TSPAN33, TSPAN7, TSPAN8, TUBA4A, TUBB2A, TUBB3, TUBB6, TYMP, UBE2L6, UCHL1, UGT1A6, UGT8, UPK1B, UPP1, USP13, USP18, USP2, VCAM1, VDR, VEGFC, VPREB3, VTCN1, WFDC12, WFDC2, WFDC5, WIF1, WNK2, WNT7A, XAF1, XDH, YBX2, ZBED2, ZBED3, ZBTB7C, ZCWPW1, ZDHHC2, ZFP3, ZNF358, ZNF541, ZNF703, ZNF711
